Paper: PMC13587511
Gene lists read by software from the paper's tables and supplementary files (Rummagene). Names were converted to human gene symbols, whatever the organism studied; row order is not kept.

Column: 12931_2026_3920_MOESM2_ESM.xlsx-Table_S2_108_proteins-Protein
Genes (96): THPO, F7, FETUB, HSPG2, RARRES2, CD84, IDUA, TYMP, CD40LG, APP, BST1, LILRB5, ALDH1A1, TSHB, ARSA, COL18A1, SERPINA5, CST6, INHBC, OMD, C2, SFTPD, CD79B, TNFSF12, VSIG4, FAP, TREML2, COL1A1, SORT1, SERPINA12, SELPLG, CD93, ANPEP, CTSF, CCL17, DNER, TNFRSF10B, MERTK, COCH, TGFA, EPHB4, REN, LILRA5, SCGB3A1, SCGB3A2, ADAMTS13, FCGR3B, IGFBP1, CCL24, LILRB2, APOM, QPCT, CDON, PPIB, S100A12, ADGRG2, TNFSF10, LGMN, CCL23, ANGPTL3, NECTIN2, PROC, FCRL5, CCL16, CHRDL2, ICAM1, SDC4, TIMP4, IL17D, KITLG, CD177, IL6R, CNTN4, PON3, GP6, CCL18, SAA4, PTPRS, MMP7, PCSK9, LAMA4, MCFD2, ANGPT1, MMP2, TIMP1, TCN2, CES1, HBEGF, HAVCR2, FCER2, IL1R2, CLEC14A, BOC, LTA, FCRL1, SSC4D

Column: 12931_2026_3920_MOESM2_ESM.xlsx-Table_S2_108_proteins-HUGO_SYMBOL
Genes (108): APP, TNFSF12, KITLG, SFTPD, TSHB, INHBC, CNTN4, TCN2, CD93, LILRB5, SAA4, MCFD2, CD40LG, C2, ANGPTL3, FGF23, CST6, BST1, IGFBP1, SORT1, COCH, CLEC14A, ADGRG2, ICAM1, HAVCR2, LTA, LILRA5, TNFSF10, TNFRSF10B, DNER, TIMP4, FAP, ADAMTS13, MMP1, SDC4, FCER2, COL1A1, PCSK9, ANGPT1, F7, SELPLG, THPO, CD177, RARRES2, SERPINA5, TIMP1, HSPB1, CCN3, COL18A1, CCL23, FCRL5, TREML2, ARSA, ANPEP, IDUA, PTPRS, SCGB3A2, TGFA, TYMP, VSIG4, LGMN, CBLIF, TGFB1, S100A12, PON3, NECTIN2, CD79B, CCL18, SERPINA12, GDF2, FGF21, FCRL1, PROC, CTSF, IL6R, ALDH1A1, IL17D, PPIB, IL1R2, SCGB3A1, CHRDL2, TFRC, DKK1, BOC, LAMA4, EPHB4, CCL16, QPCT, CES1, SSC4D, HBEGF, FETUB, LILRB2, APOM, OMD, PDGFA, FCGR3B, HSPG2, CCL24, REN, MERTK, MMP7, CCL17, MMP2, GP6, CDON, SERPINE1, CD84

Column: 12931_2026_3920_MOESM2_ESM.xlsx-Table_S3_35_proteins-Protein
Genes (32): CD79B, SCGB3A2, MMP2, SCGB3A1, THPO, MMP7, ARSA, SDC4, ANPEP, CD93, PCSK9, FCRL1, IL17D, ICAM1, OMD, PTPRS, SFTPD, REN, MERTK, CD84, FCRL5, BST1, KITLG, SAA4, CTSF, TREML2, FCER2, MCFD2, PROC, APOM, APP, CLEC14A
